Paper: PMC5649095
Source: Rummagene, which extracts columns of genes from supplementary tables. Genes are given as human symbols even where the study used another organism, and not in the table's order.

Column: jrd-63-463.nxml--Gene_name
Caption: The primers used for real-time PCR are listed in **Table 1**  Primers used for PCR amplificationDIO1DIO2DIO3TTRALBSLC16A2SLC16A10SLCO1C1RNA18SCDH1FOXA2PDGFRA
Genes (11): ALB, CDH1, DIO1, DIO2, DIO3, FOXA2, PDGFRA, SLC16A10, SLC16A2, SLCO1C1, TTR
